Gene lists read by software from the paper's tables and supplementary files (Rummagene). Names were converted to human gene symbols, whatever the organism studied; row order is not kept.

Genes (5): C14orf180, FUT1, ITIH5, SEMA6D, TTC36
Column: ijms-23-07676.nxml--Predicted_Targets
Caption: miR-1247-5p were found to have published links to CS, namely Cyb5a, Gabbr2, and Gnaq (**Table 1**)  Analysis of the predicted targets of miR-1247-5p and their expression levels in comparison to controls (log2 fold change). Published literature on target genes in reference to CS is highlighted in boldITIH5GABBR2 PMID: 31581124C14orf180TTC36SEMA6DCYB5A PMID: 31581124FUT1GNAQ PMID: 31581124

Paper: PMC9320303
